Paper: PMC8923808
Source: Rummagene, which extracts columns of genes from supplementary tables. Genes are given as human symbols even where the study used another organism, and not in the table's order.

Column: OMCL2022-2949824.nxml--Gene
Caption: Bioengineering Co., Ltd (Shanghai, China). The sequence of each gene primer is shown in **Table 1**  Primers sequence for quantitative real-time PCRCaspase 1ICAM-1IL-1βIL-6IL-10TNF-αGAPDH
Genes (5): IL1B IL6 GAPDH ICAM1 IL10
